Paper: PMC12491572
Gene lists read by software from the paper's tables and supplementary files (Rummagene). Names were converted to human gene symbols, whatever the organism studied; row order is not kept.

Column: 41598_2025_17411_MOESM7_ESM.xlsx-Biomarkers_all_cells-Supplementary_Table_6_-_Biomarkers_for_CRC_diagnosis
Genes (61): ANKRD12, AQP9, ARHGDIB, ARPC1B, BCL2A1, CCL20, CCL4, CCL4L2, CHURC1, CKLF, CXCL1, CXCL8, CXCR4, DNAJC25-GNG10, EGR1, FCAR, FCER1G, FOS, G0S2, GNG10, GPS2, HBA1, HBA2, HBB, HCAR2, HCAR3, HIF1A, IFI30, IFITM1, IFITM2, IFITM3, IL1B, IL1R2, IL1RN, LCP2, LST1, MNDA, MYL6B, NAMPT, NFKBIA, NFKBIZ, OSM, PDE4B, PLAUR, PLEK, PPIF, PSMB9, PTGS2, RHOH, S100A11, S100A4, S100A8, SAT1, SLC2A3, SOCS3, SOD2, SRGN, TMBIM4, UBR4, VIM, ZFP36

Column: 41598_2025_17411_MOESM7_ESM.xlsx-Biomarkers_all_cells-Unnamed_1
Genes (11): APOA4, AQP8, ARRDC4, CRIP1, LYPD8, PEX26, PPP1CA, SFN, TRIM31, UBB, UBC

Column: 41598_2025_17411_MOESM7_ESM.xlsx-Biomarkers_No_myeloid-Supplementary_Table_6_-_Biomarkers_for_CRC_diagnosis_not_including_myeloid_cells_genes
Genes (40): ALDOA, ANKRD12, ARHGDIB, ARPC1B, CCL20, CCL4, CHD2, CHURC1, CKLF, CXCR4, EGR1, FCER1G, FOS, GPS2, HBA1, HBA2, HBB, HCAR3, IFITM1, IFITM2, IFITM3, MIF, MYL6B, NFKBIA, NFKBIZ, PET100, PSMA2, PSMB9, PTGS2, RHOH, S100A11, S100A4, SLC2A3, SMCHD1, SOCS3, SRGN, TMBIM4, UBR4, VIM, ZFP36

Column: 41598_2025_17411_MOESM7_ESM.xlsx-Biomarkers_No_myeloid-Unnamed_1
Genes (9): APOA4, AQP8, ARRDC4, CRIP1, PEX26, PPP1CA, TRIM31, UBB, UBC

Column: 41598_2025_17411_MOESM7_ESM.xlsx-Biomarkers_No_IBD-Supplementary_Table_6_-_Biomarkers_for_CRC_diagnosis_not_including_IBD_related_genes
Genes (41): ALDOA, ANKRD12, AQP9, ARPC1B, C18orf32, CCL4, CCL4L2, CHURC1, CKLF, CXCL1, EGR1, FCAR, FOS, GNG10, GPS2, HBA1, HBA2, HBB, HCAR2, HCAR3, IFI30, IFITM1, LCP2, LST1, MIF, MNDA, MYL6B, NFKBIZ, NPC2, OSM, PDE4B, PET100, PPIF, PSMA2, PTGS2, RHOH, SOCS3, TMBIM4, TRAPPC5, UBR4, ZFP36

Column: 41598_2025_17411_MOESM7_ESM.xlsx-Biomarkers_No_IBD-Unnamed_1
Genes (8): APOA4, AQP8, P2RX5, PEX26, PPP1CA, TAX1BP3, TRIM31, UBB
